Paper: PMC3560365
Source: Rummagene, which extracts columns of genes from supplementary tables. Genes are given as human symbols even where the study used another organism, and not in the table's order.

Column: v1.xml-Table_2-Gene
Genes (7): ARHGAP24, CAV1, ITGA9, MEIS1, SCN10A, SCN5A, TBX5
